Paper: PMC3845590
Gene lists read by software from the paper's tables and supplementary files (Rummagene). Names were converted to human gene symbols, whatever the organism studied; row order is not kept.

Column: cjc-32-01-012.nxml--Gene_name
Caption: As shown in **Table 1**  Summary of major tumor suppressor genes methylated in breast cancerATMABCB1APCBECN1BIN1BMP6BRCA1CMTM5CMTM3C/EBPδCDKN1CCST6CDH3CDH13COX2CDO1CIDEACyclin D2DBC1DAPKDKK1DKK3DLC1ERE-cadherinEMILIN2EDN3EPHA5FLJ25161FBXW7FBLN2FOXC1GADD45aGSTP1HER4HIC1HIN1HMLH1HOXD11HOXA5IGF2IRF8KV1.3OPCMLPCDH10P3H2P3H3PLCD1PCDHGB6PGRPPP2R2BP16/CDKN2APTENRARBRRDM2RASSF1ASIM1SALL1SFRP1SFRP2SFRP5SOX17SRBCSYKTIMP3TWISTTMS1TGM2TRIP10THRBWIF1XT314-3-3δ
Genes (60): ABCB1 APC ATM BECN1 BIN1 BMP6 BRCA1 CDH13 CDH3 CDKN1C CDO1 CIDEA CMTM3 CMTM5 CST6 DAPK1 DKK1 DKK3 DLC1 EDN3 EMILIN2 EPHA5 ERBB4 FBLN2 FBXW7 FOXC1 GSTP1 HIC1 HOXA5 HOXD11 IGF2 IRF8 KCNA3 MT-CO2 OPCML P3H2 P3H3 PCDH10 PCDHGB6 PGR PLCD1 PPP2R2B PTEN PYCARD RARB RASSF1 SALL1 SFRP1 SFRP2 SFRP5 SIM1 SLC6A20 SOX17 SYK TGM2 THRB TIMP3 TRIP10 TWIST1 WIF1
